Paper: PMC7658230
Source: Rummagene, which extracts columns of genes from supplementary tables. Genes are given as human symbols even where the study used another organism, and not in the table's order.

Column: 41420_2020_Article_359.nxml--Unnamed_0
Genes (12): CEBPA, DNMT3A, IDH1, IDH2, KIT, KRAS, NPM1, NRAS, RUNX1, TET2, TP53, WT1

Column: 41420_2020_359_MOESM7_ESM.xlsx-Supplementary_Table_S4-Supplementary_Table_S4_Differentially_expressed_genes_after_CRNDE_knockdown_Fold_change_1_5
Caption: inhibition. A total of 2027 differentially expressed genes were identified (Fig. 3c, Supplementary Table **S4**)  Supplementary Table S4
Genes (1544): AAK1, AARS1, AATF, ABCA2, ABCB10, ABHD15, ABHD16A, ABITRAM, ABRACL, ABRAXAS2, ABTB2, ACO1, ACVR1B, ACYP1, ADAM17, ADAT3, ADCY9, ADI1, ADIPOR2, ADNP, AFF4, AGA, AGGF1, AGPS, AGRN, AHCY, AHCYL1, AHNAK, AHRR, AIDA, AIF1, AIRIM, AK3, AK4, AK6, AKIRIN1, AKT1S1, ALDH1B1, ALKBH7, ALKBH8, AMER1, AMMECR1, ANAPC13, ANAPC16, ANKHD1-EIF4EBP3, ANKRD22, ANXA1, AOC1, AP1AR, AP1G1, AP2S1, AP4S1, AP5B1, APBA3, APH1B, API5, APOC2, AQP3, AREL1, ARF4, ARF6, ARHGAP1, ARHGAP23, ARHGAP45, ARHGEF40, ARID5A, ARL4A, ARL5A, ARL6IP1, ARL8B, ARLN, ARMC7, ARMH3, ARPC5, ARPC5L, ARSB, ASS1, ASXL2, ATF6, ATF7, ATG14, ATG9A, ATP1B3, ATP23, ATP2B1, ATP5MC3, ATP6V0B, ATP6V1B2, ATP6V1C2, ATRX, ATXN2L, AZI2, AZU1, B3GALT6, B4GALT3, B4GALT5, B4GALT7, BACH1, BAG4, BAHCC1, BAK1, BATF, BBC3, BBLN, BCCIP, BCKDHA, BCL10, BCL2A1, BCL2L11, BCL2L2-PABPN1, BCL3, BCL7B, BET1, BFAR, BICD2, BID, BIVM, BLCAP, BMP2K, BNIP2, BPNT1, BPNT2, BRI3, BRI3BP, BRICD5, BRPF3, BST2, BTBD7, BTN3A2, C11orf71, C12orf57, C1GALT1, C1orf162, C1orf35, C1orf50, C3AR1, C3orf38, C3orf62, C9orf78, C9orf85, CA2, CALHM2, CALM1, CALM2, CALM3, CAMKK1, CAMKK2, CAND1, CARD6, CASP2, CASP7, CBFB, CBL, CBR4, CBX1, CBX2, CBX5, CBX6, CCDC102A, CCDC106, CCDC117, CCDC18, CCDC25, CCDC50, CCDC82, CCDC85B, CCDC90B, CCDC93, CCL5, CCNA2, CCNC, CCND1, CCND2, CCNF, CCNI, CCNT2, CCNY, CCR1, CD320, CD47, CD53, CD59, CD79A, CD81, CD82, CD84, CD99, CDAN1, CDC42EP3, CDCA2, CDCA4, CDCA5, CDCA8, CDH24, CDIP1, CDIPT, CDK2, CDK2AP1, CDK9, CDKN2AIP, CDKN3, CDRT4, CDYL, CEBPA, CEBPB, CEBPD, CEBPE, CEBPG, CENPE, CENPP, CEP152, CEP19, CEP290, CEP63, CEP85, CERS1, CERS6, CETN2, CETN3, CFAP20, CFAP36, CFD, CHAT, CHCHD10, CHCHD3, CHMP1A, CHMP1B, CHMP4A, CHORDC1, CHRAC1, CHST10, CHST11, CHST13, CHST14, CIAO2A, CIC, CIRSR, CISD1, CITED1, CLDN12, CLMB, CLPTM1, CLTB, CMAS, CNEP1R1, CNOT11, CNOT12, CNOT9, CNST, COA4, COA8, COL23A1, COL2A1, COLGALT1, COMMD2, COMT, COMTD1, COPS2, COPZ1, COQ10B, COQ2, COQ4, COQ8A, CORO1B, CORO2A, COX10, COX14, COX4I1, COX8A, CPSF2, CRAMP1, CREB3, CREBL2, CRLF3, CRLS1, CS, CSNK1G1, CST3, CTCF, CTDSP2, CTDSPL2, CTNNBIP1, CTSB, CTSG, CTSS, CTU1, CTXN1, CWC27, CYB561D2, CYB5R3, CYB5R4, CYBB, CYC1, CYP20A1, CYTL1, DAB2IP, DACH1, DBNDD1, DBNL, DCAF12, DCAF15, DCAF16, DCAF6, DCAKD, DCP1A, DCTN4, DCTN5, DCTN6, DCXR, DDA1, DDAH2, DDX28, DDX5, DDX50, DEFA3, DEPDC1, DESI1, DFFB, DGKE, DHFR, DHX33, DIPK1A, DLGAP5, DNAAF2, DNAAF5, DNAJC1, DNAJC2, DNAJC25-GNG10, DNAJC30, DNASE1L2, DND1, DNLZ, DNTTIP1, DNTTIP2, DOLK, DPH1, DTX3L, DUS3L, DUSP16, DUSP2, DUSP7, DVL1, DYNC1H1, DYNLL1, DYNLT2, DYNLT3, DYRK2, E2F5, EAF1, EBNA1BP2, EBPL, ECH1, ECHDC1, ECT2, EEF1AKMT1, EEPD1, EFNA3, EFNB1, EID2B, EIF1AX, EIF4H, EIF5B, ELK4, ELMOD2, ELOF1, ELOVL1, EMB, EME2, EMG1, EMID1, EMILIN2, EML4, ENDOG, ENOPH1, ENY2, EP300, EPM2AIP1, EPX, ERCC6L, ERGIC2, ERH, ERRFI1, ESCO1, ESF1, ESRRA, ETAA1, ETHE1, ETNK1, ETV4, EVI2A, EVI2B, EXOC5, EXOC7, EXOSC5, EXOSC6, EYA3, FAABTP, FAAP24, FADD, FAM107B, FAM111A, FAM117B, FAM120AOS, FAM133B, FAM156A, FAM156B, FAM168A, FAM20B, FAM217B, FAM220A, FAM222B, FAM24B, FAM3C, FAM47E-STBD1, FAM8A1, FANCF, FANCG, FARSA, FASN, FBRSL1, FBXL20, FBXO30, FBXO34, FBXO41, FBXO46, FCGR1A, FCN1, FEM1A, FEM1C, FGFRL1, FIBCD1, FIGNL1, FITM2, FKRP, FKTN, FLNA, FLOT1, FMC1-LUC7L2, FN3KRP, FOSL2, FOXJ3, FOXO3B, FPGT, FRAT1, FRAT2, FRMD8, FSCN1, FSTL3, FTH1, FUT4, FUT7, FXN, GABARAP, GABARAPL1, GAL, GALE, GALNT10, GALNT2, GALNT4, GATA2, GATAD2B, GBE1, GCC1, GCDH, GCLM, GCSH, GDE1, GEMIN8, GFPT1, GGCT, GGPS1, GINS3, GLIPR1, GLUD1, GLUL, GMEB1, GNA12, GNAI2, GNG10, GNG5, GNPAT, GNPTG, GOLGA7, GOLT1B, GON7, GORASP1, GOSR1, GPATCH2L, GPATCH4, GPKOW, GPR137, GPR160, GPR180, GPR3, GPR84, GPR85, GPX1, GRB10, GRN, GRWD1, GSE1, GSK3B, GSPT1, GSTM4, GTF3C6, GTPBP4, GUCD1, GUF1, GYPC, H1-2, H1-4, H2AC13, H2AC18, H2AC20, H2AX, H2AZ1, H2BC11, H2BC12, H2BC13, H2BC15, H2BC17, H2BC21, H2BC9, H3C12, H3C13, H3C14, H4C1, H4C14, H4C15, HAUS6, HBP1, HCFC1, HCFC1R1, HDAC5, HDDC3, HDHD3, HERC2, HES6, HIF1AN, HIGD1A, HIGD2A, HK1, HLA-E, HLX, HMGA1, HMGB2, HMGN2, HMGN3, HMGN4, HNRNPC, HOMEZ, HOXA1, HOXA13, HPCAL1, HS6ST1, HSD17B11, HSH2D, HSP90AA1, HSPA13, HSPA8, HSPG2, HTATSF1, HTRA3, HTT, HYAL2, HYPK, IAH1, IDH3A, IDI1, IER5, IFI16, IFT74, IGF1R, IGF2BP3, IGF2R, IGFBP4, IGSF8, IL13RA1, IL17RE, IL18R1, IL18RAP, IL1RN, ILRUN, INHBE, INIP, INKA1, INPP5E, INPP5F, INSIG1, INTS5, IPO7, IQCB1, IRF1, IRX3, ISCA1, ISCA2, ISOC1, ISY1, ITGA4, ITGA5, ITGA6, ITGAE, ITGB3BP, ITM2C, ITPKB, IVNS1ABP, JAGN1, JAK1, JARID2, JUNB, JUND, KAT6A, KATNB1, KATNIP, KBTBD2, KCNAB2, KCNH2, KCTD10, KCTD2, KCTD20, KCTD7, KCTD9, KDELR2, KEAP1, KIAA1586, KIF11, KIF14, KIF20B, KLF10, KLF6, KLF9, KLHL21, KMO, KMT2D, KRCC1, KREMEN2, KTI12, KTN1, LACTB, LAMP2, LAMTOR5, LANCL1, LARP7, LARS2, LEPROTL1, LETM1, LGALS3BP, LIAT1, LIMA1, LIN52, LIX1L, LLGL1, LMAN2L, LMF2, LPAR5, LPIN2, LPL, LRFN4, LRP5, LRR1, LRRC40, LSM10, LSM2, LSM4, LSM8, LTB, LTB4R, LTB4R2, LTC4S, LUC7L3, LUZP1, LYRM1, LYRM4, LYRM7, LZTS2, MACC1, MAFG, MAFK, MAGT1, MAP2K1, MAP2K2, MAP2K4, MAP3K11, MAP3K2, MAP6D1, MAPK7, MAPRE1, MARCKSL1, MAT2B, MATR3, MAU2, MAVS, MBD6, MBNL1, MBOAT7, MCAT, MCFD2, MCL1, MCM2, MDM2, MECP2, MED20, MED22, MED28, MED29, MED4, MEGF6, MEST, METAP1, METTL15, METTL18, MFN2, MFSD11, MFSD12, MGAT4A, MICOS13, MID1IP1, MIDEAS, MIER1, MIF, MIMS1, MINPP1, MISO1, MITD1, MLC1, MLLT11, MLX, MNDA, MOB4, MPHOSPH8, MPO, MPV17L2, MRC2, MRFAP1, MRM3, MRPL14, MRPL18, MRPL19, MRPL33, MRPL36, MRPL4, MRPL40, MRPL42, MRPL45, MRPL46, MRPL50, MRPL54, MRPS11, MRPS24, MRPS35, MS4A3, MT-CYB, MT-ND5, MT-ND6, MT1F, MT1X, MTCH1, MTF1, MTFR2, MTHFD2, MXI1, MYC, MYPOP, MYSM1, MZT1, NAA20, NAB2, NABP2, NACC2, NAGA, NANOS1, NANP, NAP1L5, NAPRT, NBDY, NCBP2, NCK2, NCOA4, NCOR2, NCS1, NDC80, NDUFA3, NDUFA5, NDUFA6, NDUFA8, NDUFAF2, NDUFAF3, NDUFAF4, NDUFAF8, NDUFS1, NDUFS5, NDUFS7, NDUFS8, NECTIN2, NEDD8, NEK7, NELFB, NEMF, NEU3, NFE2L2, NFE2L3, NFYB, NGRN, NICOL1, NIPA1, NKAPD1, NME1-NME2, NOCT, NOP10, NOTCH1, NOTCH2, NPAS1, NPEPL1, NQO1, NR2F6, NRBF2, NRROS, NSF, NT5DC3, NTNG2, NUB1, NUDC, NUDCD2, NUDT1, NUDT16L1, NUDT22, NUDT3, NUDT4, NUDT8, NUP210, OAF, OAZ2, OGDHL, OGFOD1, OGFRL1, ORC6, OSGIN2, OSM, OSTC, OTUD6B, P2RX5, P2RY8, PABIR1, PACC1, PACSIN3, PAFAH1B1, PAFAH1B2, PAK4, PALD1, PAN3, PANK1, PAQR4, PARP12, PARPBP, PATZ1, PBDC1, PBK, PCBD1, PCGF3, PCMT1, PCNP, PCYOX1, PDCD7, PDE4A, PDE6D, PDK1, PDP2, PDSS2, PDXK, PDXP, PDZD11, PDZD8, PEA15, PEBP1, PER1, PEX10, PFKFB3, PGBD1, PGGT1B, PGM2L1, PGP, PGPEP1, PGS1, PHAX, PHC2, PHF3, PHRF1, PIEZO1, PIGA, PIGM, PIK3CD, PIK3R2, PINX1, PIP4K2B, PIP4P2, PJA1, PKN3, PLA2G12A, PLBD2, PLEC, PLEK, PLP2, PLPPR3, PLTP, PLXNA1, PLXND1, PMF1-BGLAP, PMVK, PNKD, PNMA1, PNPLA2, PNRC1, POC1B-GALNT4, POFUT2, POLE4, POLR2D, POLR2M, POLR3F, POMGNT2, POMZP3, POP1, POP7, POU2F1, PPCS, PPIE, PPIF, PPIG, PPIL1, PPM1A, PPM1D, PPP1CB, PPP1R11, PPP1R15A, PPP1R15B, PPP1R35, PPP1R3B, PPP1R3D, PPP2R5A, PRAM1, PREX1, PRF1, PRG2, PRIM2, PRKAA1, PRPF38A, PRPS2, PRR11, PRRT4, PRSS21, PRSS57, PRTN3, PRUNE1, PSAP, PSMA2, PSME3IP1, PTAFR, PTER, PTGES3, PTPN11, PTPN3, PTPN9, PTPRS, PTRHD1, PUS7L, PVR, PXK, PYCARD, PYCR2, PYGO2, PYROXD1, R3HCC1L, RAB11FIP2, RAB18, RAB1A, RAB20, RAB21, RAB24, RAB27B, RAB28, RAB2A, RAB35, RAB37, RAB38, RAB3C, RAB3D, RAB43, RAB4A, RAB5A, RAB5C, RAB5IF, RAB7B, RAB8A, RAB9A, RAD50, RAF1, RAMACL, RAP2C, RAPGEF6, RASA3, RASGRP2, RASSF3, RBAK, RBBP5, RBFA, RBFOX2, RBL1, RBM12, RBM12B, RBM15B, RBM23, RBM3, RBM43, RBPJ, RBSN, RBX1, RCC2, REEP3, REEP4, REPIN1, RETREG3, REXO4, RFFL, RGS14, RGS16, RGS18, RHNO1, RHOG, RIC1, RILPL2, RIMOC1, RITA1, RLF, RLIM, RNASE2, RNASE6, RNASEK, RNF114, RNF13, RNF138, RNF139, RNF145, RNF168, RNF187, RNF2, RNF44, RNF5, RNF7, RNGTT, RNH1, RNPEP, ROCK2, ROGDI, ROMO1, ROPN1L, RPA3, RPL22, RPL29, RPL36A-HNRNPH2, RPL41, RPS29, RPS6KA4, RRAGA, RRM2B, RRP1B, RRS1, RSKR, RSRP1, RTCA, RTN4R, RUMY4, RUNDC1, RUNX2, RWDD2B, RWDD3, S100A10, S100A11, S100A13, S100A4, S100P, S1PR3, SACK1D, SAMD8, SAMHD1, SAMSN1, SAP18, SAP30, SAPCD2, SARNP, SASH3, SBF1, SC5D, SCAI, SCAMP4, SCAP, SCD, SCFD2, SCMH1, SCML2, SCRIB, SDC1, SDC2, SDCBP, SDHAF4, SEC14L1, SEC61A1, SEC61B, SEC61G, SELENOK, SELENOT, SENP2, SEPSECS, SERP1, SERTAD2, SERTAD3, SET, SF3A2, SF3B4, SFMBT2, SFT2D2, SH3BP5, SHISA5, SHOC2, SIAH2, SIGMAR1, SINHCAF, SIRT6, SIVA1, SIX5, SKP2, SLA, SLAIN2, SLC10A3, SLC12A9, SLC16A1, SLC17A9, SLC19A1, SLC1A4, SLC22A31, SLC25A16, SLC25A22, SLC25A25, SLC25A38, SLC25A6, SLC26A2, SLC27A4, SLC28A3, SLC29A1, SLC30A1, SLC30A6, SLC33A2, SLC35B2, SLC35B3, SLC35B4, SLC35G2, SLC39A10, SLC39A3, SLC39A6, SLC39A8, SLC45A3, SLC48A1, SLC52A2, SLC61A1, SLC66A3, SLC75A1, SLC7A2, SLC7A5, SLTM, SMAD5, SMAP1, SMAP2, SMARCC1, SMARCC2, SMC3, SMCO4, SMIM12, SMIM13, SMIM3, SMN1, SMU1, SMYD5, SNAP29, SNAPC1, SNAPC2, SNAPIN, SNRK, SNRNP35, SNRPA, SNTB2, SNW1, SNX10, SNX13, SNX20, SNX33, SOAT1, SOX12, SOX18, SP2, SP4, SPAST, SPATA2, SPATA2L, SPCS3, SPN, SPNS1, SPNS2, SPOPL, SPRED2, SPRING1, SPRTN, SPRY2, SPRY4, SQSTM1, SRCAP, SRD5A1, SRGN, SRM, SRP14, SRSF8, SSBP4, SSH2, SSH3, SSX2IP, ST13, ST3GAL6, STAMBP, STARD4, STAT5A, STAT5B, STBD1, STIMATE, STK24, STK38L, STN1, STOM, STRN3, STT3B, STX16, STX2, STX6, STXBP1, STYX, SUB1, SUCLA2, SUCO, SUDS3, SUMO1, SURF4, SURF6, SUSD3, SUV39H1, SUZ12, SWAP70, SYK, TAB1, TACC1, TACO1, TADA2B, TAF11, TAF13, TAF1C, TAF7, TAOK3, TASL, TBC1D24, TBC1D4, TBPL1, TEAD3, TEKTIP1, TELO2, TEN1, TENT4A, TERF1, TESMIN, TET3, TFAM, TFDP1, TFPT, TGFB1, TGFBR1, TGIF2, THAP12, THAP5, THAP9, THBS1, TICAM2, TIGAR, TIGD5, TIGD7, TIMM10, TIMM10B, TIMM29, TIMM8A, TIMM8B, TIPARP, TIPE2, TIPRL, TLCD3A, TLK1, TLR9, TMBIM1, TMBIM4, TMED10, TMED4, TMED5, TMED7, TMED7-TICAM2, TMED8, TMEM115, TMEM120B, TMEM123, TMEM128, TMEM129, TMEM150A, TMEM156, TMEM160, TMEM164, TMEM167A, TMEM170B, TMEM192, TMEM203, TMEM208, TMEM223, TMEM230, TMEM254, TMEM43, TMEM87A, TMEM97, TMUB1, TMX2, TMX4, TNFAIP1, TNFRSF10A, TNFRSF21, TNFSF13B, TNPO3, TNRC18, TOB1, TOB2, TOE1, TOMM20, TOMM22, TOMM34, TOMM40, TOMM6, TOR1AIP1, TOR3A, TOR4A, TP53, TP53I11, TPM3, TPX2, TRABD, TRAF4, TRAF7, TRAM1, TRAPPC6A, TREX2, TRIAP1, TRIM13, TRIM25, TRIM35, TRIM4, TRIM59, TRMT5, TRMT61A, TRPT1, TRPV2, TRRAP, TSC22D1, TSC22D4, TSEN15, TSKU, TSNAX, TSPO, TSR3, TSTD2, TTPAL, TUBA4A, TUBA8, TUBB, TUBB4A, TUBB4B, TUG1, TUSC2, TUT1, TVP23C-CDRT4, TWF2, TWIST1, TXNDC12, TXNDC5, TXNIP, TYSND1, TYW2, U2SURP, UBALD2, UBASH3B, UBC, UBE2D3, UBE2D4, UBE2G1, UBE2K, UBE2M, UBE2S, UBE2V1, UBIAD1, UBL3, UBL4A, UBP1, UBR4, UBR7, UBTD1, UBXN6, UBXN7, UBXN8, UCKL1, UFC1, UHMK1, UNC119B, UNCX, UPF3B, UQCR10, UQCRFS1, URM1, USP19, USP21, USP31, USP46, UTP3, VAMP3, VAV2, VBP1, VCF1, VCPKMT, VDR, VIM, VIPAS39, VKORC1L1, VMA12, VMA21, VMA22, VPS25, VTA1, VWA8, WASF2, WBP2, WBP4, WDFY2, WDR20, WDR77, WDR82, WDR83OS, WDR89, WIPF2, WRNIP1, WT1, XPO4, XPO7, XPR1, YES1, YIF1B, YKT6, YPEL5, YRDC, ZBED3, ZBED4, ZBED8L, ZBTB1, ZBTB18, ZBTB22, ZBTB33, ZBTB34, ZBTB5, ZBTB6, ZBTB7B, ZC3H15, ZC3H7B, ZCCHC17, ZCCHC7, ZCRB1, ZDHHC12, ZDHHC18, ZDHHC8, ZER1, ZFP69, ZFPL1, ZFR, ZFX, ZKSCAN2, ZKSCAN5, ZMIZ1, ZNF114, ZNF189, ZNF2, ZNF211, ZNF212, ZNF254, ZNF267, ZNF273, ZNF281, ZNF282, ZNF302, ZNF304, ZNF324B, ZNF343, ZNF358, ZNF385A, ZNF394, ZNF408, ZNF410, ZNF417, ZNF43, ZNF436, ZNF443, ZNF480, ZNF492, ZNF524, ZNF557, ZNF589, ZNF597, ZNF598, ZNF618, ZNF619, ZNF622, ZNF629, ZNF660, ZNF670, ZNF680, ZNF691, ZNF70, ZNF708, ZNF71, ZNF714, ZNF726, ZNF736, ZNF784, ZNF787, ZNF805, ZNF813, ZNF84, ZSCAN26, ZSWIM1, ZSWIM9, ZUP1, ZWINT

Column: 41420_2020_359_MOESM7_ESM.xlsx-Supplementary_Table_S4-Unnamed_1
Caption: inhibition. A total of 2027 differentially expressed genes were identified (Fig. 3c, Supplementary Table **S4**)  Supplementary Table S4
Genes (1549): AAK1, AARS1, AATF, ABCA2, ABCB10, ABHD15, ABHD16A, ABITRAM, ABRACL, ABRAXAS2, ABTB2, ACO1, ACVR1B, ACYP1, ADAM17, ADAT3, ADCY9, ADI1, ADIPOR2, ADNP, AFF4, AGA, AGGF1, AGPS, AGRN, AHCY, AHCYL1, AHNAK, AHRR, AIDA, AIF1, AIRIM, AK3, AK4, AK6, AKIRIN1, AKT1S1, ALDH1B1, ALKBH7, ALKBH8, AMER1, AMMECR1, ANAPC13, ANAPC16, ANKHD1-EIF4EBP3, ANKRD22, ANXA1, AOC1, AP1AR, AP1G1, AP2S1, AP4S1, AP5B1, APBA3, APH1B, API5, APOC2, AQP3, AREL1, ARF4, ARF6, ARHGAP1, ARHGAP23, ARHGAP45, ARHGEF40, ARID5A, ARL4A, ARL5A, ARL6IP1, ARL8B, ARLN, ARMC7, ARMH3, ARPC5, ARPC5L, ARSB, ASS1, ASXL2, ATF6, ATF7, ATG14, ATG9A, ATP1B3, ATP23, ATP2B1, ATP5MC3, ATP6V0B, ATP6V1B2, ATP6V1C2, ATRX, ATXN2L, AZI2, AZU1, B3GALT6, B4GALT3, B4GALT5, B4GALT7, BACH1, BAG4, BAHCC1, BAK1, BATF, BBC3, BBLN, BCCIP, BCKDHA, BCL10, BCL2A1, BCL2L11, BCL2L2-PABPN1, BCL3, BCL7B, BET1, BFAR, BICD2, BID, BIVM, BLCAP, BMP2K, BNIP2, BPNT1, BPNT2, BRI3, BRI3BP, BRICD5, BRPF3, BST2, BTBD7, BTN3A2, C11orf71, C12orf57, C1GALT1, C1orf162, C1orf35, C1orf50, C3AR1, C3orf38, C3orf62, C9orf78, C9orf85, CA2, CALHM2, CALM1, CALM2, CALM3, CAMKK1, CAMKK2, CAND1, CARD6, CASP2, CASP7, CBFB, CBL, CBR4, CBX1, CBX2, CBX5, CBX6, CCDC102A, CCDC106, CCDC117, CCDC18, CCDC25, CCDC50, CCDC82, CCDC85B, CCDC90B, CCDC93, CCL5, CCNA2, CCNC, CCND1, CCND2, CCNF, CCNI, CCNT2, CCNY, CCR1, CD320, CD47, CD53, CD59, CD79A, CD81, CD82, CD84, CD99, CDAN1, CDC42EP3, CDCA2, CDCA4, CDCA5, CDCA8, CDH24, CDIP1, CDIPT, CDK2, CDK2AP1, CDK9, CDKN2AIP, CDKN3, CDRT4, CDYL, CEBPA, CEBPB, CEBPD, CEBPE, CEBPG, CENPE, CENPP, CENPX, CEP152, CEP19, CEP290, CEP63, CEP85, CERS1, CERS6, CETN2, CETN3, CFAP20, CFAP36, CFD, CHAT, CHCHD10, CHCHD3, CHMP1A, CHMP1B, CHMP4A, CHORDC1, CHRAC1, CHST10, CHST11, CHST13, CHST14, CIAO2A, CIC, CIRSR, CISD1, CITED1, CLDN12, CLMB, CLPTM1, CLTB, CMAS, CNEP1R1, CNOT11, CNOT12, CNOT9, CNST, COA4, COA8, COL23A1, COL2A1, COLGALT1, COMMD2, COMT, COMTD1, COPS2, COPZ1, COQ10B, COQ2, COQ4, COQ8A, CORO1B, CORO2A, COX10, COX14, COX4I1, COX8A, CPSF2, CRAMP1, CREB3, CREBL2, CRLF3, CRLS1, CRYBG1, CS, CSNK1G1, CST3, CTCF, CTDSP2, CTDSPL2, CTNNBIP1, CTSB, CTSG, CTSS, CTU1, CTXN1, CWC27, CYB561D2, CYB5R3, CYB5R4, CYBB, CYC1, CYP20A1, CYTL1, DAB2IP, DACH1, DBNDD1, DBNL, DCAF12, DCAF15, DCAF16, DCAF6, DCAKD, DCP1A, DCTN4, DCTN5, DCTN6, DCXR, DDA1, DDAH2, DDX28, DDX5, DDX50, DEFA3, DEPDC1, DESI1, DFFB, DGKE, DHX33, DIPK1A, DLGAP5, DNAAF2, DNAAF5, DNAJC1, DNAJC2, DNAJC25-GNG10, DNAJC30, DNASE1L2, DND1, DNLZ, DNTTIP1, DNTTIP2, DOLK, DPH1, DTX3L, DUS3L, DUSP16, DUSP2, DUSP7, DVL1, DYNC1H1, DYNLL1, DYNLT2, DYNLT3, DYRK2, E2F5, EAF1, EBNA1BP2, EBPL, ECH1, ECHDC1, ECT2, EEF1AKMT1, EEPD1, EFNA3, EFNA4-EFNA3, EFNB1, EID2B, EIF1AX, EIF4H, EIF5B, ELK4, ELMOD2, ELOF1, ELOVL1, EMB, EME2, EMG1, EMID1, EMILIN2, EML4, ENDOG, ENOPH1, ENY2, EP300, EPM2AIP1, EPX, ERCC6L, ERGIC2, ERH, ERRFI1, ESCO1, ESF1, ESRRA, ETAA1, ETHE1, ETNK1, ETV4, EVI2A, EVI2B, EXOC5, EXOC7, EXOSC5, EXOSC6, EYA3, FAABTP, FAAP24, FADD, FAM107B, FAM111A, FAM117B, FAM120AOS, FAM133B, FAM156A, FAM156B, FAM168A, FAM20B, FAM217B, FAM220A, FAM222B, FAM24B, FAM3C, FAM47E-STBD1, FAM8A1, FANCF, FANCG, FARSA, FASN, FBRSL1, FBXL20, FBXO30, FBXO34, FBXO41, FBXO46, FCGR1A, FCN1, FEM1A, FEM1C, FGFRL1, FIBCD1, FIGNL1, FITM2, FKRP, FKTN, FLNA, FLOT1, FMC1, FMC1-LUC7L2, FN3KRP, FOSL2, FOXJ3, FOXO3B, FPGT, FRAT1, FRAT2, FRMD8, FSCN1, FSTL3, FTH1, FUT4, FUT7, FXN, GABARAP, GABARAPL1, GAL, GALE, GALNT10, GALNT2, GALNT4, GATA2, GATAD2B, GBE1, GCC1, GCDH, GCLM, GCSH, GDE1, GEMIN8, GFPT1, GGCT, GGPS1, GINS3, GLIPR1, GLUD1, GLUL, GMEB1, GNA12, GNAI2, GNG10, GNG5, GNPAT, GNPTG, GOLGA7, GOLT1B, GON7, GORASP1, GOSR1, GPATCH2L, GPATCH4, GPKOW, GPR137, GPR160, GPR180, GPR3, GPR84, GPR85, GPX1, GRB10, GRN, GRWD1, GSE1, GSK3B, GSPT1, GSTM4, GTF3C6, GTPBP4, GUCD1, GUF1, GYPC, H1-2, H1-4, H2AC13, H2AC20, H2AX, H2AZ1, H2BC11, H2BC12, H2BC13, H2BC15, H2BC17, H2BC21, H2BC4, H2BC6, H2BC7, H2BC8, H2BC9, H3C12, H3C13, H3C14, H4C1, H4C14, H4C15, HAUS6, HBP1, HCFC1, HCFC1R1, HDAC5, HDDC3, HDHD3, HERC2, HES6, HIF1AN, HIGD1A, HIGD2A, HK1, HLA-E, HLX, HMGA1, HMGB2, HMGN2, HMGN3, HMGN4, HNRNPC, HOXA1, HOXA13, HPCAL1, HS6ST1, HSD17B11, HSH2D, HSP90AA1, HSPA13, HSPA8, HSPG2, HTATSF1, HTRA3, HTT, HYAL2, HYPK, IAH1, IDH3A, IDI1, IER5, IFI16, IFT74, IGF1R, IGF2BP3, IGF2R, IGFBP4, IGSF8, IL13RA1, IL17RE, IL18R1, IL18RAP, IL1RN, ILRUN, INHBE, INIP, INKA1, INPP5E, INPP5F, INSIG1, INTS5, IPO7, IQCB1, IRF1, IRX3, ISCA1, ISCA2, ISOC1, ISY1, ITGA4, ITGA5, ITGA6, ITGAE, ITGB3BP, ITM2C, ITPKB, IVNS1ABP, JAGN1, JAK1, JARID2, JUNB, JUND, KAT6A, KATNB1, KATNIP, KBTBD2, KCNAB2, KCNH2, KCTD10, KCTD2, KCTD20, KCTD7, KCTD9, KDELR2, KEAP1, KIAA1586, KIF11, KIF14, KIF20B, KLF10, KLF6, KLF9, KLHL21, KMO, KMT2D, KRCC1, KREMEN2, KTI12, KTN1, LACTB, LAMP2, LAMTOR5, LANCL1, LARP7, LARS2, LEPROTL1, LETM1, LGALS3BP, LIAT1, LIMA1, LIN52, LIX1L, LLGL1, LMAN2L, LMF2, LOC102723996, LOC102724200, LPAR5, LPIN2, LPL, LRFN4, LRP5, LRR1, LRRC40, LSM10, LSM2, LSM4, LSM8, LTB, LTB4R, LTB4R2, LTC4S, LUC7L3, LUZP1, LYRM1, LYRM4, LYRM7, LZTS2, MACC1, MAFG, MAFK, MAGT1, MAIP1, MAP2K1, MAP2K2, MAP2K4, MAP3K11, MAP3K2, MAP6D1, MAPK7, MAPRE1, MARCHF5, MARCKSL1, MAT2B, MATR3, MAU2, MAVS, MBD6, MBNL1, MBOAT7, MCAT, MCFD2, MCL1, MCM2, MDM2, MECP2, MED20, MED22, MED28, MED29, MED4, MEGF6, MEST, METAP1, METTL15, METTL18, MFN2, MFSD11, MFSD12, MGAT4A, MICOS13, MID1IP1, MIDEAS, MIER1, MIF, MIMS1, MINPP1, MISO1, MITD1, MLC1, MLLT11, MLX, MNDA, MOB4, MPHOSPH8, MPO, MPV17L2, MRC2, MRFAP1, MRFAP1L2, MRM3, MRPL14, MRPL18, MRPL19, MRPL33, MRPL36, MRPL4, MRPL40, MRPL42, MRPL45, MRPL46, MRPL50, MRPL54, MRPS11, MRPS24, MRPS35, MS4A3, MT1F, MT1X, MTCH1, MTF1, MTFR2, MTHFD2, MXI1, MYC, MYPOP, MYSM1, MZT1, NAA20, NAB2, NABP2, NACC2, NAGA, NANOS1, NANP, NAP1L5, NAPRT, NBDY, NCBP2, NCK2, NCOA4, NCS1, NDC80, NDUFA3, NDUFA5, NDUFA6, NDUFA8, NDUFAF2, NDUFAF3, NDUFAF4, NDUFAF8, NDUFS1, NDUFS5, NDUFS7, NDUFS8, NECTIN2, NEDD8, NEK7, NELFB, NEMF, NEU3, NFE2L2, NFE2L3, NFYB, NGRN, NICOL1, NIPA1, NKAPD1, NME1-NME2, NOCT, NOP10, NOTCH1, NOTCH2, NPAS1, NQO1, NR2F6, NRBF2, NRROS, NSF, NT5DC3, NTNG2, NUB1, NUDC, NUDCD2, NUDT1, NUDT16L1, NUDT22, NUDT3, NUDT4, NUDT8, NUP210, OAF, OAZ2, OGDHL, OGFOD1, OGFRL1, ORC6, OSGIN2, OSM, OSTC, OTUD6B, P2RX5, P2RY8, PABIR1, PACC1, PACSIN3, PAFAH1B1, PAFAH1B2, PAK4, PALD1, PAN3, PANK1, PAQR4, PARP12, PARPBP, PATZ1, PBDC1, PBK, PCBD1, PCGF3, PCMT1, PCNP, PCYOX1, PDCD7, PDE4A, PDE6D, PDK1, PDP2, PDSS2, PDXK, PDXP, PDZD11, PDZD8, PEA15, PEBP1, PER1, PEX10, PFKFB3, PGBD1, PGGT1B, PGM2L1, PGP, PGPEP1, PGS1, PHAX, PHC2, PHF3, PHRF1, PIEZO1, PIGA, PIGM, PIK3CD, PIK3R2, PINX1, PIP4K2B, PIP4P2, PJA1, PKN3, PLA2G12A, PLBD2, PLEC, PLEK, PLP2, PLPPR3, PLTP, PLXNA1, PLXND1, PMF1-BGLAP, PMVK, PNKD, PNMA1, PNPLA2, PNRC1, POC1B-GALNT4, POFUT2, POLE4, POLR2D, POLR2M, POLR3F, POMGNT2, POMZP3, POP1, POP7, POU2F1, PPCS, PPIE, PPIF, PPIG, PPIL1, PPM1A, PPM1D, PPP1CB, PPP1R11, PPP1R15A, PPP1R15B, PPP1R35, PPP1R3B, PPP1R3D, PPP2R5A, PRAM1, PREX1, PRF1, PRG2, PRIM2, PRKAA1, PRPF38A, PRPS2, PRR11, PRRT4, PRSS21, PRSS57, PRTN3, PRUNE1, PSAP, PSMA2, PSME3IP1, PTAFR, PTER, PTGES3, PTPN11, PTPN3, PTPN9, PTPRS, PTRHD1, PUS7L, PVR, PXK, PYCARD, PYCR2, PYGO2, PYROXD1, R3HCC1L, RAB11FIP2, RAB18, RAB1A, RAB20, RAB21, RAB24, RAB27B, RAB28, RAB2A, RAB35, RAB37, RAB38, RAB3C, RAB3D, RAB43, RAB4A, RAB5A, RAB5C, RAB5IF, RAB7B, RAB8A, RAB9A, RAD50, RAF1, RAMACL, RAP2C, RAPGEF6, RASA3, RASGRP2, RASSF3, RBAK, RBBP5, RBFA, RBFOX2, RBL1, RBM12, RBM12B, RBM15B, RBM23, RBM3, RBM43, RBPJ, RBSN, RBX1, RCC2, REEP3, REEP4, REPIN1, RETREG3, REXO4, RFFL, RGS14, RGS16, RGS18, RHNO1, RHOG, RIC1, RILPL2, RIMOC1, RITA1, RLF, RLIM, RNASE2, RNASE6, RNASEK, RNF114, RNF13, RNF138, RNF139, RNF145, RNF168, RNF187, RNF2, RNF44, RNF5, RNF7, RNGTT, RNH1, RNPEP, ROCK2, ROGDI, ROMO1, ROPN1L, RPA3, RPL22, RPL29, RPL36A-HNRNPH2, RPL41, RPS29, RPS6KA4, RRAGA, RRM2B, RRP1B, RRS1, RSKR, RSRP1, RTCA, RTN4R, RUMY4, RUNDC1, RUNX2, RWDD2B, RWDD3, S100A10, S100A11, S100A13, S100A4, S100P, S1PR3, SACK1D, SAMD8, SAMHD1, SAMSN1, SAP18, SAP30, SAPCD2, SARNP, SASH3, SBF1, SC5D, SCAI, SCAMP4, SCAP, SCD, SCFD2, SCMH1, SCML2, SCRIB, SDC1, SDC2, SDCBP, SDHAF4, SEC14L1, SEC61A1, SEC61B, SEC61G, SELENOK, SELENOT, SEM1, SENP2, SEPSECS, SERP1, SERTAD2, SERTAD3, SET, SF3A2, SF3B4, SFMBT2, SFT2D2, SH3BP5, SHISA5, SHOC2, SIAH2, SIGMAR1, SINHCAF, SIRT6, SIVA1, SIX5, SKP2, SLA, SLAIN2, SLC10A3, SLC12A9, SLC16A1, SLC17A9, SLC19A1, SLC1A4, SLC22A31, SLC25A16, SLC25A22, SLC25A25, SLC25A38, SLC25A6, SLC26A2, SLC27A4, SLC28A3, SLC29A1, SLC30A1, SLC30A6, SLC33A2, SLC35B2, SLC35B3, SLC35B4, SLC35G2, SLC39A10, SLC39A3, SLC39A6, SLC39A8, SLC45A3, SLC48A1, SLC52A2, SLC61A1, SLC66A3, SLC75A1, SLC7A2, SLC7A5, SLTM, SMAD5, SMAP1, SMAP2, SMARCC1, SMARCC2, SMC3, SMCO4, SMIM12, SMIM13, SMIM3, SMN1, SMU1, SMYD5, SNAP29, SNAPC1, SNAPC2, SNAPIN, SNRK, SNRNP35, SNRPA, SNTB2, SNW1, SNX10, SNX13, SNX20, SNX33, SOAT1, SOX12, SOX18, SP2, SP4, SPAST, SPATA2, SPATA2L, SPCS3, SPN, SPNS1, SPNS2, SPOPL, SPRED2, SPRING1, SPRTN, SPRY2, SPRY4, SQSTM1, SRCAP, SRD5A1, SRGN, SRM, SRP14, SRSF8, SSBP4, SSH2, SSH3, SSX2IP, ST13, ST3GAL6, STAMBP, STARD4, STAT5A, STAT5B, STBD1, STIMATE, STK24, STK38L, STN1, STOM, STRN3, STT3B, STX16, STX2, STX6, STXBP1, STYX, SUB1, SUCLA2, SUCO, SUDS3, SUMO1, SURF4, SURF6, SUSD3, SUV39H1, SUZ12, SWAP70, SYK, TAB1, TACC1, TACO1, TADA2B, TAF11, TAF13, TAF1C, TAF7, TAOK3, TASL, TBC1D24, TBC1D4, TBPL1, TEAD3, TEKTIP1, TELO2, TEN1, TENT4A, TERF1, TESMIN, TET3, TFAM, TFDP1, TFPT, TGFB1, TGFBR1, TGIF2, THAP12, THAP5, THAP9, THBS1, TICAM2, TIGAR, TIGD5, TIGD7, TIMM10, TIMM10B, TIMM29, TIMM8A, TIMM8B, TIPARP, TIPE2, TIPRL, TLCD3A, TLK1, TLR9, TMBIM1, TMED10, TMED4, TMED5, TMED7, TMED7-TICAM2, TMED8, TMEM115, TMEM120B, TMEM123, TMEM128, TMEM129, TMEM150A, TMEM156, TMEM160, TMEM164, TMEM167A, TMEM170B, TMEM192, TMEM203, TMEM208, TMEM223, TMEM230, TMEM254, TMEM43, TMEM87A, TMEM97, TMUB1, TMX2, TMX4, TNFAIP1, TNFRSF10A, TNFRSF21, TNFSF13B, TNPO3, TNRC18, TOB1, TOB2, TOE1, TOMM20, TOMM22, TOMM34, TOMM40, TOMM6, TOR1AIP1, TOR3A, TOR4A, TP53, TP53I11, TPM3, TPX2, TRABD, TRAF4, TRAF7, TRAM1, TRAPPC6A, TREX2, TRIAP1, TRIM13, TRIM25, TRIM35, TRIM4, TRIM59, TRMT5, TRMT61A, TRPT1, TRPV2, TRRAP, TSC22D1, TSC22D4, TSEN15, TSKU, TSNAX, TSPO, TSR3, TSTD2, TTPAL, TUBA4A, TUBA8, TUBB, TUBB4A, TUBB4B, TUG1, TUSC2, TUT1, TVP23C-CDRT4, TWF2, TWIST1, TXNDC12, TXNDC5, TXNIP, TYSND1, TYW2, U2SURP, UBALD2, UBASH3B, UBC, UBE2D3, UBE2D4, UBE2G1, UBE2K, UBE2M, UBE2S, UBE2V1, UBIAD1, UBL3, UBL4A, UBP1, UBR4, UBR7, UBTD1, UBXN6, UBXN7, UBXN8, UCKL1, UFC1, UHMK1, UNC119B, UNCX, UPF3B, UQCR10, UQCRFS1, URM1, USP19, USP21, USP31, USP46, UTP3, VAMP3, VAV2, VBP1, VCF1, VCPKMT, VDR, VIM, VIPAS39, VKORC1L1, VMA12, VMA21, VMA22, VPS25, VTA1, VWA8, WASF2, WBP2, WBP4, WDFY2, WDR20, WDR77, WDR82, WDR83OS, WDR89, WIPF2, WRNIP1, WT1, XPO4, XPO7, XPR1, YES1, YIF1B, YKT6, YPEL5, YRDC, ZBED3, ZBED4, ZBED8L, ZBTB1, ZBTB18, ZBTB22, ZBTB33, ZBTB34, ZBTB5, ZBTB6, ZBTB7B, ZC3H15, ZC3H7B, ZCCHC17, ZCCHC7, ZCRB1, ZDHHC12, ZDHHC18, ZDHHC8, ZER1, ZFP69, ZFPL1, ZFR, ZFX, ZKSCAN2, ZKSCAN5, ZMIZ1, ZNF114, ZNF189, ZNF2, ZNF211, ZNF212, ZNF254, ZNF267, ZNF273, ZNF281, ZNF282, ZNF302, ZNF304, ZNF324B, ZNF343, ZNF358, ZNF385A, ZNF394, ZNF408, ZNF410, ZNF417, ZNF43, ZNF436, ZNF443, ZNF480, ZNF492, ZNF524, ZNF557, ZNF589, ZNF597, ZNF598, ZNF618, ZNF619, ZNF622, ZNF629, ZNF660, ZNF670, ZNF680, ZNF691, ZNF70, ZNF708, ZNF71, ZNF714, ZNF726, ZNF736, ZNF784, ZNF787, ZNF805, ZNF813, ZNF84, ZSCAN26, ZSWIM1, ZSWIM9, ZUP1, ZWINT
